Gene lists read by software from the paper's tables and supplementary files (Rummagene). Names were converted to human gene symbols, whatever the organism studied; row order is not kept.

Genes (204): LRRFIP2, TCN1, NR3C1, EXOSC4, HSPB8, ANXA9, HMCN1, MYC, SACK1B, CA12, WWOX, GATA3, VPS13B, ADORA1, PUS1, APPBP2, SLC7A5, GTF2A2, NPTN, CTSD, SOCS3, PRSS23, ELF3, PRDM6, MAPT, AHSA1, TSKU, PLEKHF2, HOXC13, HSH2D, KCNMA1, IGSF3, GAREM1, RFTN1, FOSL2, ELOVL2, KCNK6, NHERF1, NEIL2, MPPED2, SGMS1, DICER1, SUSD3, SLC26A2, SLC2A1, MLPH, C14orf132, SLC6A6, FOXA1, APPL2, RET, UCK2, NPAS3, PDLIM3, TH, FOS, CDC6, RAB30, MYBL1, NR5A2, C6orf141, PEX11A, RCL1, RIMS4, WDR77, RAB31, CXXC5, HIVEP3, IL6ST, SLC1A1, PGR, RBP7, CERS2, DHRS2, MYB, THBS1, UNC5C, HERC6, SERPINA3, CYP1A1, MTMR3, CELSR2, PTGES, SLC12A2, TPD52L1, FABP6, FCMR, SLC24A3, SYTL2, MAF, SSR3, CDH26, FGF18, OLFML3, C5AR2, RPS21, EIF2B3, NMT1, ITGA2, SALL4, PSMA3, KLC1, PTPN21, B4GALT1, RBM24, BCAS3, TMED8, CXCL14, FOXC1, ASB13, AP4B1, ANAPC1, NFATC2, PSCA, GATA4, CCL28, LMBR1, PPP2R2C, MSMB, ST3GAL1, ZMYND8, SLC16A6, ADAMTS9, THRSP, EPHA3, SOX3, BCAS1, EPS15L1, PAM, FST, SPINK4, MTSS1, ARL3, SLC22A5, PKIA, SNRPA1, PGLYRP2, SPATA7, SDK2, AMFR, MGP, NCOA3, SLC19A2, DLL1, THOC5, NOM1, TGFBI, DHCR7, ALDOC, GALNT4, ATP9A, FHL1, STH, PAK2, RAB5IF, ABCD3, TFAP2C, ABCC5, PTP4A1, MED13L, VMP1, SIAH2, GPATCH4, RARA, SLC38A1, ZMYND11, DGLUCY, ASCL2, RNF32, ACOX2, UBE2T, SGK3, ABAT, PDZK1, FDFT1, PRKAA1, OSGIN1, YPEL3, GREB1, CEMIP2, CAB39L, ATP11A, ERBB4, TREX2, SLC1A2, PPM1E, G6PD, CREB3L1, SELENOP, RASGRP1, ZNF217, ID1, DYNLT3, COBL, TGIF2, IGFBP4, EGR3, TASOR2, TMPRSS3, SNX24, IL20, AOPEP, ANK3, MME
Column: pgen.0030087.st002.xls-Sheet1-Unnamed_1
Caption: up-regulated genes and 116 down-regulated genes were associated with high confidence ER binding sites. **Table S2**  List of Estrogen Responsive Genes Identified in Microarray Experiments with Adjacent ER Binding Sites(47 KB XLS)  Click here for additional data file

Paper: PMC1885282
